Paper: PMC7802253
Source: Rummagene, which extracts columns of genes from supplementary tables. Genes are given as human symbols even where the study used another organism, and not in the table's order.

Column: 40104_2020_Article_528.nxml--Target_gene
Caption: several miRNAs associated with bovine skeletal muscle development and differentiation of satellite cells [6, **1**]  The published miRNAs to skeletal muscle myoblast development in cattleHDAC4LOC536229ZNF423MSTNCDKN1AWnt5aCaMKIIδKLF6IGF2Wnt3aMYOD1
Genes (7): MSTN, IGF2, ZNF423, MYOD1, CDKN1A, HDAC4, KLF6
